Gene lists read by software from the paper's tables and supplementary files (Rummagene). Names were converted to human gene symbols, whatever the organism studied; row order is not kept.

Genes (66): FGF1, HTRA1, RGMA, MATN3, FAM177A1, SFN, HGFAC, ANOS1, IL17B, LEFTY2, LYZ, ALB, TIMP3, NTN3, GAS6, SEMA3G, LOXL4, VASH2, CCDC134, MATN2, WNT5A, CILP, SPATA20, INHBA, ADAMTS5, CLU, DKK2, CCDC3, TRH, PRADC1, LGI4, CPA4, FN1, NPPB, EDN1, FGG, DCD, SMPD1, TNC, PAPPA, ADAMTS15, S100A8, IGFBP3, PLAU, RSPRY1, NOG, SRPX2, GATD1, SEMA3F, S100A9, CCN2, GDF15, CRHBP, TSKU, SRPX, S100A7, LEFTY1, NT5DC3, MXRA7, GDF6, EDIL3, FSTL3, IGFBP2, CCN1, SERPINE1, SEMA3C
Column: aging-18-1-206385-s003.docx-0-Protein_name

Paper: PMC13632860
